Gene lists read by software from the paper's tables and supplementary files (Rummagene). Names were converted to human gene symbols, whatever the organism studied; row order is not kept.

Genes (5): MBNL1, POLR3A, SNX9, VASP, SRSF3
Column: supp_gad.312058.118_Supplemental_TableS2.txt--Gene
Caption: Supplemental Material

Paper: PMC5959240
